Gene lists read by software from the paper's tables and supplementary files (Rummagene). Names were converted to human gene symbols, whatever the organism studied; row order is not kept.

Genes (5): CMTM7 GAPDH NR1D2 PCYT1B PLAGL2
Column: ijmsv22p1138.nxml-Table_2-Gene

Paper: PMC11866541
